Paper: PMC2974911
Source: Rummagene, which extracts columns of genes from supplementary tables. Genes are given as human symbols even where the study used another organism, and not in the table's order.

Column: 11689_2010_Article_9055.nxml--Gene_Name
Caption: 2 for a summary of functions and domains of known NS-ID genes, and Table **3**  NS-ID Gene Interactions Interactions were determined using 4 databases: BioGRID (www.thebiogrid.org), HPRD (www.hprd.org), String (www.string-db.org) and IntAct (http://www.ebi.ac.uk/intact). Interactions from all 4 databases are recorded for each gene. For each interaction identified on these websites there is a link to the appropriate publication for that interaction. In BioGRID, the publication can be found by clicking on the “publication” link. For HPRD the publication can be found by clicking on the “experiment type” next to each interaction. For String, clicking on the “experiments” link and then on the “details” for the interaction brings up the published abstract. For IntAct, the EBI identification number has been provided for each protein, and this can be queried on the IntAct database to find the publication information. Interactants not found in these databases have been cited independently. *Interactions have been identified in animal studiesACSL4AFF2/FMR2AGTR2AP1S2ARHGEF6ARXATRXBRWD3CASKCC2D1ACDH15CRBNDLG3DOCK8FGD1FTSJ1GDI1GRIK2HUWE1IL1RAPL1JARID1C/KDM5CKIRREL3MAGT1MBD5MECP2NLGN4XOPHN1PAK3PQBP1PRSS12PTCHD1RPS6KA3SHANK2SHROOM4SLC6A8STXBP1SYNGAP1SYPTSPAN7TRAPPC9TUSC3UPF3BZNF41ZNF674ZNF711ZNF81
Genes (44): ACSL4, AGTR2, AP1S2, ARHGEF6, ARX, ATRX, BRWD3, CASK, CC2D1A, CDH15, CRBN, DLG3, DOCK8, FGD1, FTSJ1, GDI1, GRIK2, HUWE1, IL1RAPL1, KIRREL3, MAGT1, MBD5, MECP2, NLGN4X, OPHN1, PAK3, PQBP1, PRSS12, PTCHD1, RPS6KA3, SHANK2, SHROOM4, SLC6A8, STXBP1, SYNGAP1, SYP, TRAPPC9, TSPAN7, TUSC3, UPF3B, ZNF41, ZNF674, ZNF711, ZNF81
